Gene lists read by software from the paper's tables and supplementary files (Rummagene). Names were converted to human gene symbols, whatever the organism studied; row order is not kept.

Genes (18): CITED2, FOXD1, HOXB5, HOXC4, HOXC6, HOXC8, LHX9, MEIS2, MKX, MSX1, NFIX, OSR1, PRRX1, PRRX2, RUNX1T1, TBX3, TWIST1, TWIST2
Column: gku567.nxml--Symbol
Caption: composed of constitutive and cell-specific sub-networks to coordinate biological functions and maintain cellular phenotype (**1**)  List of 18 fibroblast-enriched transcription factors based on FANTOM5 and microarray gene expression profilesTWIST2LHX9MKXPRRX1PRRX2MSX1TWIST1OSR1CITED2RUNX1T1FOXD1TBX3NFIXHOXB5HOXC8MEIS2HOXC6HOXC4

Paper: PMC4132712
